Paper: PMC12872403
Gene lists read by software from the paper's tables and supplementary files (Rummagene). Names were converted to human gene symbols, whatever the organism studied; row order is not kept.

Column: IMCB-104-109-s001.docx-0-Marker
Genes (29): NT5E, GATA3, CD8A, KLRK1, CD69, CCR6, IL2, CD14, PTGDR2, ENTPD1, ZBTB16, TBX21, IL4, EOMES, KLRB1, CCR5, CD27, CCR7, NCAM1, IL7R, CCR2, SELL, IL10, CD4, CD38, CD19, PECAM1, IL13, CCR4
